Gene lists read by software from the paper's tables and supplementary files (Rummagene). Names were converted to human gene symbols, whatever the organism studied; row order is not kept.

Genes (1010): ABHD17A, ABI1, ACP1, ACRBP, ACTB, ACTG1, ACTN1, ACTR10, ACTR3, ADD3, ADIPOR1, ADRM1, AHCTF1, AHSP, AIG1, AKAP19, AKAP9, AKIRIN1, AKIRIN2, AKR7A2, ALAS2, AMN1, ANKRD28, ANKRD9, ANO6, ANP32A, ANP32B, ANXA3, ANXA7, AP1S2, AP2M1, AP2S1, AQP10, ARF1, ARF4, ARG2, ARHGAP18, ARHGAP21, ARHGAP6, ARHGDIB, ARL15, ARL6IP5, ARL8B, ARPC1B, ARPC2, ARPC3, ARPC4, ARPC5, ARRB1, ARRDC3, ASAH1, ASAP1, ASB8, ATL1, ATP2A3, ATP2C1, ATP5F1C, ATP5F1E, ATP5MG, ATP5MJ, ATP5MK, ATP5PF, ATP6V0B, B2M, BAG1, BAMBI, BAX, BBC3, BCAP31, BCL2L1, BCL2L11, BET1, BEX3, BEX4, BIN2, BLVRB, BLZF1, BMP2K, BNIP2, BNIP3L, BPGM, BRK1, BROX, BSG, BTF3, BTG1, BTK, BUD31, C11orf58, C12orf75, C12orf76, C21orf58, CA1, CA2, CAB39, CALM1, CALM2, CALM3, CALR, CAMTA1, CAP1, CAPN1, CAPNS1, CAPZA2, CAPZB, CARD19, CASP3, CAV2, CAVIN2, CBX3, CCDC85B, CCL5, CCND3, CCNDBP1, CCNG1, CCNI, CCNI2, CCPG1, CD151, CD226, CD36, CD47, CD58, CD63, CD68, CD74, CD82, CD9, CD99, CDC42, CDC42SE2, CDC5L, CDK5RAP2, CDKN1A, CDKN2AIP, CDKN2D, CELF2, CEP44, CERS2, CFL1, CFLAR, CGGBP1, CGRRF1, CHCHD2, CHD9, CHIC2, CHMP3, CIRBP, CISD2, CLCN3, CLDN5, CLEC1B, CLIC1, CLIC4, CLINT1, CLU, CMAS, CMC2, CMIP, CMTM5, CMTM6, CNST, COMMD7, CORO1C, COTL1, COX14, COX4I1, COX6A1, COX7B, COXFA4, CPEB4, CRBN, CREBRF, CREG1, CRYM, CSDE1, CSNK1A1, CST3, CTDSPL, CTNNAL1, CTNS, CTR9, CTSA, CTSD, CTTN, CYB5R1, CYB5R3, CYBA, DAAM1, DAB2, DAD1, DAP, DAPP1, DBNL, DCAF12, DCLRE1A, DCTN2, DDX5, DEFB1, DEK, DENND4A, DERA, DGKD, DGUOK, DHX29, DLST, DMTN, DNAJB6, DNAJC15, DNAJC9, DNM3, DOK2, DRAP1, DSE, DSTN, DYNLL1, DYNLRB1, EEF1A1, EEF1B2, EEF1D, EEF2, EGFL7, EGLN3, EHD1, EIF1, EIF1B, EIF2AK1, EIF4E, EIF4G2, EIF4G3, EIF5, EIF5A, ELF1, ELOB, ELOVL7, EMP3, ENKUR, ENO1, EPB41, EPOR, EPSTI1, ERBIN, ERICH1, ERV3-1, ESAM, ETFA, EVA1B, F13A1, F2R, FAH, FAM110A, FAM204A, FAU, FAXDC2, FBXO7, FCER1G, FCGR2A, FERMT3, FGFR1OP2, FHL1, FHL2, FIP1L1, FKBP1A, FKBP8, FLNA, FNBP1L, FRMD3, FRMD4B, FTH1, FTL, FXYD5, FYB1, G3BP2, GABARAPL2, GADD45A, GADD45G, GAPDH, GAS2L1, GATA1, GATA2, GCLM, GFI1B, GLA, GLRX5, GLUL, GMFG, GMPR, GMPS, GNAI2, GNAS, GNG11, GNG5, GP1BA, GP6, GP9, GPBP1, GPSM3, GPX4, GRAP2, GSN, GSTO1, GTF2A2, GTF2B, GTPBP2, GUCY1B1, GUK1, GYPC, H1-0, H1-10, H1-2, H2AC11, H2AC6, H2AC8, H2AJ, H2AZ1, H2BC11, H2BC15, H2BC21, H2BC5, H2BC9, H3-3A, H3-3B, H3C10, H4C14, H4C8, HACD4, HBA1, HBA2, HBB, HBD, HBM, HBP1, HCST, HDGF, HEMGN, HEXIM1, HEXIM2, HHEX, HLA-A, HLA-B, HLA-C, HLA-DRA, HLA-E, HLA-F, HMGB1, HMGN1, HMGN2, HNRNPA2B1, HNRNPC, HNRNPF, HNRNPH1, HNRNPH3, HNRNPK, HNRNPLL, HPSE, HTATIP2, ICAM2, ID2, IFI27, IFI27L2, IFITM2, IFITM3, IFNGR1, IFRD1, IGF2BP3, IL6ST, ILK, INAFM2, ING2, ING4, INKA1, INSIG1, IQGAP2, IRF2, ISCA1, ISCU, ITFG1, ITGA2B, ITGB1, ITGB3, ITGB5, ITM2A, ITM2B, ITPRID2, JAK1, JAK2, JUNB, JUND, KCMF1, KCTD20, KIAA0513, KIAA1586, KIF2A, KIF5B, KIFAP3, KIFC3, KLF3, KLF6, KLF9, KLHL5, LAMTOR1, LANCL3, LAPTM4B, LAPTM5, LAT, LCN2, LCP2, LEPROT, LGALS12, LGALS8, LGALSL, LIMS1, LMNA, LRP12, LRRFIP1, LSM1, LSM11, LTAP1, LUC7L2, LXN, LY6G5C, LY6G6F, LYL1, LYN, LYPLAL1, LYZ, M6PR, MACIR, MAD2L1BP, MAGED2, MAP1LC3B, MAP3K7CL, MAP4K5, MAPK14, MAPRE1, MAPRE2, MARCHF2, MAX, MBNL1, MBTD1, MEF2C, MEIS1, MEPCE, MFAP3L, MGAT4B, MGLL, MICU1, MID1IP1, MIGA2, MIMS2, MISP3, MKRN1, MLH3, MMD, MMD2, MMP24OS, MOB1A, MOB1B, MOB3C, MOB4, MORF4L1, MPC2, MPIG6B, MPP1, MT-CO1, MT-CO2, MT-CO3, MT-CYB, MT-ND1, MT-ND2, MT-ND3, MT-ND4, MTFR1L, MTHFD2L, MTLN, MTPN, MTURN, MXD1, MXI1, MYCT1, MYH9, MYL12A, MYL12B, MYL4, MYL6, MYL9, MYLK, MYZAP, NAA38, NACA, NACA2, NAP1L1, NAP1L4, NBPF14, NCK2, NCOA4, NDUFA1, NDUFA5, NDUFA6, NDUFAF3, NDUFB4, NDUFS4, NDUFS5, NDUFV2, NENF, NET1, NEXN, NFE2, NFE2L2, NFKBIA, NME4, NOP10, NPTN, NRDC, NRGN, NSMCE3, NT5C3A, NT5M, NUCB1, NUDT4, NUTF2, NXF3, OAZ1, ODC1, OR2B6, ORAI1, OSBP2, OST4, OTUD5, P2RX1, P2RY1, P4HB, PABPC1, PAFAH1B1, PAIP2, PAPOLA, PARD3, PARK7, PARVB, PBX1, PCMT1, PCMTD1, PCNP, PCP2, PCSK6, PDCD10, PDCD4, PDE5A, PDGFA, PDIA3, PDK1, PDLIM1, PDZK1IP1, PEAR1, PECAM1, PET100, PF4, PF4V1, PFDN2, PFDN5, PFN1, PGK1, PGRMC1, PHF20L1, PHKB, PHTF2, PIM1, PIP4K2A, PIP4P1, PIP4P2, PITHD1, PKIG, PKM, PLEK, PLEKHF2, PLEKHO1, PNMA1, POLR2E, POMP, PPBP, PPDPF, PPIA, PPIF, PPM1A, PPP1R12A, PPP1R14A, PPP1R15A, PPP1R18, PPP1R35, PPP4R2, PPP6R1, PRDX5, PRDX6, PRKAR1A, PRKAR1B, PRKAR2B, PRKCB, PROSER2, PSAP, PSMA7, PSMB1, PSMB8, PSMB9, PSMD11, PSMD13, PSMD6, PSTPIP2, PTBP1, PTCRA, PTGES3, PTGIR, PTGS1, PTK2, PTMA, PTP4A2, PTPN12, PTPN18, PTTG1IP, PXK, PYCR2, PYGL, R3HDM4, RAB10, RAB11A, RAB14, RAB27B, RAB2A, RAB32, RAB33A, RAB8A, RABAC1, RABGAP1L, RAC1, RACK1, RAP1A, RAP1B, RAP2B, RASGRP2, RBBP6, RBM17, RBM38, RBM39, RBX1, RCHY1, RCOR3, RDH11, REXO2, RGS10, RGS18, RGS3, RGS6, RHEB, RHOA, RHOC, RHOG, RILPL2, RIOK3, RIPOR2, RIT1, RNF10, RNF11, RNF24, RNF8, ROCK2, RPA1, RPL10, RPL10A, RPL11, RPL12, RPL13, RPL13A, RPL14, RPL15, RPL18, RPL18A, RPL19, RPL21, RPL22, RPL23, RPL23A, RPL24, RPL26, RPL27, RPL27A, RPL28, RPL29, RPL3, RPL30, RPL31, RPL32, RPL34, RPL35, RPL35A, RPL36, RPL36A, RPL36AL, RPL37, RPL37A, RPL38, RPL39, RPL4, RPL41, RPL5, RPL6, RPL7, RPL7A, RPL8, RPL9, RPLP0, RPLP1, RPLP2, RPS11, RPS12, RPS13, RPS14, RPS15, RPS15A, RPS16, RPS18, RPS19, RPS2, RPS20, RPS21, RPS23, RPS24, RPS25, RPS26, RPS27, RPS27A, RPS27L, RPS28, RPS29, RPS3, RPS3A, RPS4X, RPS5, RPS6, RPS7, RPS8, RPS9, RPSA, RSF1, RSRC2, RSU1, RTN3, RTN4, RTRAF, RUFY1, RYBP, S100A10, S100A4, S100A6, S100A8, S100A9, SAMD14, SAP18, SARAF, SAT1, SAV1, SCN1B, SDCBP, SEC14L1, SEC62, SELENBP1, SELP, SEPTIN11, SEPTIN7, SERBP1, SERF2, SERINC3, SERP1, SERPINB1, SERPINB11, SET, SF3A2, SF3B6, SFT2D1, SH3BGRL, SH3BGRL3, SIAH2, SKP1, SLA2, SLBP, SLC25A3, SLC25A37, SLC25A39, SLC2A3, SLC35D2, SLC39A3, SLC3A2, SLC40A1, SLC4A1, SLMAP, SLTM, SMAD2, SMC3, SMDT1, SMIM1, SMIM10L1, SMIM3, SMIM31, SMIM5, SMOX, SNAP29, SNCA, SNN, SNRPN, SNU13, SNW1, SNX2, SNX21, SNX3, SNX9, SOCS2, SOD1, SOD2, SPARC, SPINT2, SPNS1, SQSTM1, SRGN, SRP14, SRP9, SRSF10, SRSF2, SRSF3, SRSF4, SRSF5, SRSF6, SRSF7, SRSF8, SRSF9, SSBP2, SSBP3, SSR4, SSU72, SSX2IP, STAT3, STK17A, STK24, STK4, STOM, STON2, STRADB, STX11, STX7, STXBP2, STXBP3, SUB1, SUMO2, SUMO3, SUPT4H1, SVIP, SWI5, SYF2, SYMPK, SYTL4, TACC3, TAF10, TAF7, TAGLN2, TAL1, TALDO1, TAOK3, TAX1BP1, TBC1D15, TBC1D20, TBPL1, TBXAS1, TCEA1, TCEAL9, TENT5C, TERF2IP, TFG, TFPI, TGFB1, TGFB1I1, THOC2, THUMPD1, TIA1, TIMP1, TIPE1, TLK1, TLN1, TM2D2, TMA7, TMBIM1, TMBIM6, TMEM140, TMEM158, TMEM219, TMEM40, TMEM50A, TMEM59, TMEM87B, TMEM91, TMSB10, TMSB4X, TNFAIP8, TNFSF4, TNIK, TNNC2, TOP1, TPI1, TPM1, TPM3, TPM4, TPP2, TPRKB, TPST2, TPT1, TRA2A, TRA2B, TRAM1, TRAPPC1, TRAPPC2, TREML1, TRIM13, TRIM24, TRIM58, TRIP11, TRIR, TRMT1, TSC22D1, TSC22D3, TSPAN33, TSPAN9, TTC33, TTLL7, TUBA1B, TUBA1C, TUBA4A, TUBB1, TUBB4B, TXN, TXNIP, TXNL1, TXNL4A, TXNL4B, TYROBP, TZMP1, UBA52, UBAC2, UBALD2, UBB, UBC, UBE2B, UBE2D3, UBE2F, UBE2H, UBE2I, UBE2K, UBE2L3, UBE2M, UBL4A, UBL5, UBXN4, UCP2, UFD1, UIMC1, UPF3A, UQCR10, UQCR11, UQCRB, UQCRH, USF2, USP15, USP47, UXS1, VAPA, VAPB, VASP, VCL, VDAC2, VDAC3, VIM, VPS28, WBP2, WDR1, WDR26, WDR83OS, WIPI1, WNK1, WRNIP1, WTAP, XK, XPNPEP1, YAF2, YBX1, YBX3, YIF1B, YIPF3, YPEL3, YPEL5, YWHAE, YWHAH, YWHAZ, YY1, ZC3H7A, ZEB2, ZFAND1, ZFAND2B, ZFAND5, ZFAND6, ZNF207, ZNF24, ZNF438, ZNF451, ZNF778, ZYX
Column: 12967_2025_6845_MOESM2_ESM.xlsx-DE_genes-Unnamed_0

Genes (1000): ABHD17A, ABI1, ACP1, ACRBP, ACTB, ACTG1, ACTN1, ACTR10, ACTR3, ADD3, ADIPOR1, ADRM1, AHCTF1, AHSP, AIG1, AKAP19, AKAP9, AKIRIN1, AKIRIN2, AKR7A2, ALAS2, AMN1, ANKRD28, ANKRD9, ANO6, ANP32A, ANP32B, ANXA3, ANXA7, AP1S2, AP2M1, AP2S1, AQP10, ARF1, ARF4, ARG2, ARHGAP18, ARHGAP21, ARHGAP6, ARHGDIB, ARL15, ARL6IP5, ARL8B, ARPC1B, ARPC2, ARPC3, ARPC4, ARPC5, ARRB1, ARRDC3, ASAH1, ASAP1, ASB8, ATL1, ATP2A3, ATP2C1, ATP5F1C, ATP5F1E, ATP5MG, ATP5MJ, ATP5MK, ATP5PF, ATP6V0B, B2M, BAG1, BAMBI, BAX, BBC3, BCAP31, BCL2L1, BET1, BEX3, BEX4, BIN2, BLVRB, BLZF1, BMP2K, BNIP2, BNIP3L, BPGM, BRK1, BROX, BSG, BTF3, BTG1, BTK, BUD31, C11orf58, C12orf75, C12orf76, C21orf58, CA1, CA2, CAB39, CALM1, CALM2, CALM3, CALR, CAMTA1, CAP1, CAPN1, CAPNS1, CAPZA2, CAPZB, CARD19, CASP3, CAV2, CAVIN2, CBX3, CCDC85B, CCL5, CCND3, CCNDBP1, CCNG1, CCNI, CCPG1, CD151, CD226, CD36, CD47, CD58, CD63, CD68, CD74, CD82, CD9, CD99, CDC42, CDC42SE2, CDC5L, CDK5RAP2, CDKN1A, CDKN2AIP, CDKN2D, CELF2, CEP44, CERS2, CFL1, CFLAR, CGGBP1, CGRRF1, CHCHD2, CHD9, CHIC2, CHMP3, CIRBP, CISD2, CLCN3, CLDN5, CLEC1B, CLIC1, CLIC4, CLINT1, CLU, CMAS, CMC2, CMIP, CMTM5, CMTM6, CNST, COMMD7, CORO1C, COTL1, COX14, COX4I1, COX6A1, COX7B, COXFA4, CPEB4, CRBN, CREBRF, CREG1, CRYM, CSDE1, CSNK1A1, CST3, CTDSPL, CTNNAL1, CTNS, CTR9, CTSA, CTSD, CTTN, CYB5R1, CYB5R3, CYBA, DAAM1, DAB2, DAD1, DAP, DAPP1, DBNL, DCAF12, DCLRE1A, DCTN2, DDX5, DEK, DENND4A, DERA, DGKD, DGUOK, DHX29, DLST, DMTN, DNAJB6, DNAJC15, DNAJC9, DNM3, DOK2, DRAP1, DSE, DSTN, DYNLL1, DYNLRB1, EEF1A1, EEF1B2, EEF1D, EEF2, EGFL7, EGLN3, EHD1, EIF1, EIF1B, EIF2AK1, EIF4E, EIF4G2, EIF4G3, EIF5, EIF5A, ELF1, ELOB, ELOVL7, EMP3, ENKUR, ENO1, EPB41, EPOR, EPSTI1, ERBIN, ERICH1, ERV3-1, ESAM, ETFA, EVA1B, F13A1, F2R, FAH, FAM110A, FAM204A, FAU, FAXDC2, FBXO7, FCER1G, FCGR2A, FERMT3, FGFR1OP2, FHL1, FHL2, FIP1L1, FKBP1A, FKBP8, FLNA, FNBP1L, FRMD3, FRMD4B, FTH1, FTL, FXYD5, FYB1, G3BP2, GABARAPL2, GADD45A, GADD45G, GAPDH, GAS2L1, GATA1, GATA2, GCLM, GFI1B, GLA, GLRX5, GLUL, GMFG, GMPR, GMPS, GNAI2, GNAS, GNG11, GNG5, GP1BA, GP6, GP9, GPBP1, GPSM3, GPX4, GRAP2, GSN, GSTO1, GTF2A2, GTF2B, GTPBP2, GUCY1B1, GUK1, GYPC, H1-0, H1-10, H1-2, H2AC11, H2AC6, H2AC8, H2AJ, H2AZ1, H2BC11, H2BC15, H2BC21, H2BC5, H2BC9, H3-3A, H3-3B, H3C10, H4C14, H4C8, HACD4, HBA1, HBA2, HBB, HBD, HBM, HBP1, HCST, HDGF, HEMGN, HEXIM1, HEXIM2, HHEX, HLA-A, HLA-B, HLA-C, HLA-DRA, HLA-E, HLA-F, HMGB1, HMGN1, HMGN2, HNRNPA2B1, HNRNPC, HNRNPF, HNRNPH1, HNRNPH3, HNRNPK, HNRNPLL, HPSE, HTATIP2, ICAM2, ID2, IFI27, IFI27L2, IFITM2, IFITM3, IFNGR1, IFRD1, IGF2BP3, IL6ST, ILK, INAFM2, ING2, ING4, INKA1, INSIG1, IQGAP2, IRF2, ISCA1, ISCU, ITFG1, ITGA2B, ITGB1, ITGB3, ITGB5, ITM2A, ITM2B, ITPRID2, JAK1, JAK2, JUNB, JUND, KCMF1, KCTD20, KIAA0513, KIAA1586, KIF2A, KIF5B, KIFAP3, KIFC3, KLF3, KLF6, KLF9, KLHL5, LAMTOR1, LANCL3, LAPTM4B, LAPTM5, LAT, LCN2, LCP2, LEPROT, LGALS12, LGALS8, LGALSL, LIMS1, LMNA, LRP12, LRRFIP1, LSM1, LTAP1, LUC7L2, LXN, LY6G5C, LY6G6F, LYL1, LYN, LYPLAL1, LYZ, M6PR, MACIR, MAD2L1BP, MAGED2, MAP1LC3B, MAP3K7CL, MAP4K5, MAPK14, MAPRE1, MAPRE2, MARCHF2, MAX, MBNL1, MBTD1, MEF2C, MEIS1, MEPCE, MFAP3L, MGAT4B, MGLL, MICU1, MID1IP1, MIGA2, MIMS2, MISP3, MKRN1, MLH3, MMD, MMP24OS, MOB1A, MOB1B, MOB3C, MOB4, MORF4L1, MPC2, MPIG6B, MPP1, MT-CO1, MT-CO2, MT-CO3, MT-CYB, MT-ND1, MT-ND2, MT-ND3, MT-ND4, MTFR1L, MTHFD2L, MTLN, MTPN, MTURN, MXD1, MXI1, MYCT1, MYH9, MYL12A, MYL12B, MYL4, MYL6, MYL9, MYLK, MYZAP, NAA38, NACA, NAP1L1, NAP1L4, NBPF14, NCK2, NCOA4, NDUFA1, NDUFA5, NDUFA6, NDUFAF3, NDUFB4, NDUFS4, NDUFS5, NDUFV2, NENF, NET1, NEXN, NFE2, NFE2L2, NFKBIA, NME4, NOP10, NPTN, NRDC, NRGN, NSMCE3, NT5C3A, NT5M, NUCB1, NUDT4, NUTF2, NXF3, OAZ1, ODC1, OR2B6, ORAI1, OSBP2, OST4, OTUD5, P2RX1, P2RY1, P4HB, PABPC1, PAFAH1B1, PAIP2, PAPOLA, PARD3, PARK7, PARVB, PBX1, PCMT1, PCMTD1, PCNP, PCP2, PCSK6, PDCD10, PDCD4, PDE5A, PDGFA, PDIA3, PDK1, PDLIM1, PDZK1IP1, PEAR1, PECAM1, PET100, PF4, PF4V1, PFDN2, PFDN5, PFN1, PGK1, PGRMC1, PHF20L1, PHKB, PHTF2, PIM1, PIP4K2A, PIP4P1, PIP4P2, PITHD1, PKIG, PKM, PLEK, PLEKHF2, PLEKHO1, PNMA1, POLR2E, POMP, PPBP, PPDPF, PPIA, PPIF, PPM1A, PPP1R12A, PPP1R14A, PPP1R15A, PPP1R18, PPP1R35, PPP4R2, PPP6R1, PRDX5, PRDX6, PRKAR1A, PRKAR1B, PRKAR2B, PRKCB, PROSER2, PSAP, PSMA7, PSMB1, PSMB8, PSMB9, PSMD11, PSMD13, PSMD6, PSTPIP2, PTBP1, PTCRA, PTGES3, PTGIR, PTGS1, PTK2, PTMA, PTP4A2, PTPN12, PTPN18, PTTG1IP, PXK, PYCR2, PYGL, R3HDM4, RAB10, RAB11A, RAB14, RAB27B, RAB2A, RAB32, RAB33A, RAB8A, RABAC1, RABGAP1L, RAC1, RACK1, RAP1A, RAP1B, RAP2B, RASGRP2, RBBP6, RBM17, RBM38, RBM39, RBX1, RCHY1, RCOR3, RDH11, REXO2, RGS10, RGS18, RGS3, RGS6, RHEB, RHOA, RHOC, RHOG, RILPL2, RIOK3, RIPOR2, RIT1, RNF10, RNF11, RNF24, RNF8, ROCK2, RPA1, RPL10, RPL10A, RPL11, RPL12, RPL13, RPL13A, RPL14, RPL15, RPL18, RPL18A, RPL19, RPL21, RPL22, RPL23, RPL23A, RPL24, RPL26, RPL27, RPL27A, RPL28, RPL29, RPL3, RPL30, RPL32, RPL34, RPL35, RPL35A, RPL36, RPL36A, RPL36AL, RPL37, RPL37A, RPL38, RPL39, RPL4, RPL41, RPL5, RPL6, RPL7, RPL7A, RPL8, RPL9, RPLP0, RPLP1, RPLP2, RPS11, RPS12, RPS13, RPS14, RPS15, RPS15A, RPS16, RPS18, RPS19, RPS2, RPS20, RPS21, RPS23, RPS24, RPS25, RPS26, RPS27, RPS27A, RPS27L, RPS28, RPS29, RPS3, RPS3A, RPS4X, RPS5, RPS6, RPS7, RPS8, RPS9, RPSA, RSF1, RSRC2, RSU1, RTN3, RTN4, RTRAF, RUFY1, RYBP, S100A10, S100A4, S100A6, S100A8, S100A9, SAMD14, SAP18, SARAF, SAT1, SAV1, SCN1B, SDCBP, SEC14L1, SEC62, SELENBP1, SELP, SEPTIN11, SEPTIN7, SERBP1, SERF2, SERINC3, SERP1, SERPINB1, SET, SF3A2, SF3B6, SFT2D1, SH3BGRL, SH3BGRL3, SIAH2, SKP1, SLA2, SLBP, SLC25A3, SLC25A37, SLC25A39, SLC2A3, SLC35D2, SLC39A3, SLC3A2, SLC40A1, SLC4A1, SLMAP, SLTM, SMAD2, SMC3, SMDT1, SMIM1, SMIM10L1, SMIM3, SMIM5, SMOX, SNAP29, SNCA, SNN, SNRPN, SNU13, SNW1, SNX2, SNX3, SNX9, SOCS2, SOD1, SOD2, SPARC, SPINT2, SPNS1, SQSTM1, SRGN, SRP14, SRP9, SRSF10, SRSF2, SRSF3, SRSF4, SRSF5, SRSF6, SRSF7, SRSF8, SRSF9, SSBP2, SSBP3, SSR4, SSU72, SSX2IP, STAT3, STK17A, STK24, STK4, STOM, STON2, STRADB, STX11, STX7, STXBP2, STXBP3, SUB1, SUMO2, SUMO3, SUPT4H1, SVIP, SWI5, SYF2, SYMPK, SYTL4, TACC3, TAF10, TAF7, TAGLN2, TAL1, TALDO1, TAOK3, TAX1BP1, TBC1D15, TBC1D20, TBPL1, TBXAS1, TCEA1, TCEAL9, TENT5C, TERF2IP, TFG, TFPI, TGFB1, TGFB1I1, THOC2, THUMPD1, TIA1, TIMP1, TIPE1, TLK1, TLN1, TM2D2, TMA7, TMBIM1, TMBIM6, TMEM140, TMEM158, TMEM219, TMEM40, TMEM50A, TMEM59, TMEM87B, TMEM91, TMSB10, TMSB4X, TNFAIP8, TNFSF4, TNIK, TNNC2, TOP1, TPI1, TPM1, TPM3, TPM4, TPP2, TPRKB, TPST2, TPT1, TRA2A, TRA2B, TRAM1, TRAPPC1, TRAPPC2, TREML1, TRIM13, TRIM24, TRIM58, TRIP11, TRIR, TRMT1, TSC22D1, TSC22D3, TSPAN33, TSPAN9, TTC33, TTLL7, TUBA1B, TUBA1C, TUBA4A, TUBB1, TUBB4B, TXN, TXNIP, TXNL1, TXNL4A, TXNL4B, TYROBP, TZMP1, UBA52, UBAC2, UBALD2, UBB, UBC, UBE2B, UBE2D3, UBE2F, UBE2H, UBE2I, UBE2K, UBE2L3, UBE2M, UBL4A, UBL5, UBXN4, UCP2, UFD1, UIMC1, UPF3A, UQCR10, UQCR11, UQCRB, UQCRH, USF2, USP15, USP47, UXS1, VAPA, VAPB, VASP, VCL, VDAC2, VDAC3, VIM, VPS28, WBP2, WDR1, WDR26, WDR83OS, WIPI1, WNK1, WRNIP1, WTAP, XK, XPNPEP1, YAF2, YBX1, YBX3, YIF1B, YIPF3, YPEL3, YPEL5, YWHAE, YWHAH, YWHAZ, YY1, ZC3H7A, ZEB2, ZFAND1, ZFAND2B, ZFAND5, ZFAND6, ZNF207, ZNF24, ZNF438, ZNF451, ZNF778, ZYX
Column: 12967_2025_6845_MOESM2_ESM.xlsx-DE_genes-gene

Paper: PMC12362951
